Paper: PMC8261504 (part 114 of 183)
Source: Rummagene, which extracts columns of genes from supplementary tables. Genes are given as human symbols even where the study used another organism, and not in the table's order.

Column: ADVS-8-2101458-s006.xlsx-S_Table_8_1_TCGA-Unnamed_89
Caption: Supporting Table 8.1  Click here for additional data file
Genes (1292): AAMP, ABCA1, ABL2, ACAA1, ACACA, ACADVL, ACAP2, ACD, ACIN1, ACLY, ACOT7, ACOX1, ACOX2, ACP5, ACRV1, ACTN1, ACTN3, ADAM17, ADAM19, ADAMTS18, ADCY3, ADGRB1, ADH4, ADIPOR1, ADK, ADRA2B, AEN, AFAP1L1, AFDN, AFP, AGAP2, AGER, AGR2, AHCY, AHNAK, AHSG, AIG1, AK7, AKT1, AKTIP, ALAD, ALB, ALDH3A2, ALDH3B1, ALOX5AP, ALX3, AMBRA1, AMPD2, AMY2A, AMY2B, ANGPT1, ANKRD2, ANP32B, ANXA1, ANXA10, ANXA2, ANXA3, AOX1, AP1S1, AP2B1, AP5Z1, APBB1IP, APCDD1, APEX1, APOA2, APOBEC3B, APOC2, APOF, AQP1, AQP2, AQP3, AR, AREG, ARF1, ARF3, ARG2, ARHGAP12, ARHGAP26, ARID1A, ARIH1, ARL13B, ARL4C, ARL5B, ARNT, ARPC4, ARSB, ASB12, ASH1L, ASH2L, ATF2, ATP1A2, ATP5F1B, ATP5ME, ATP5PF, ATP6AP2, ATP6V0D1, ATRN, ATRNL1, ATXN2, ATXN7L3B, AXDND1, BAIAP3, BARHL1, BASP1, BBC3, BCAP29, BCAR1, BCAT2, BCKDHA, BCKDHB, BCL10, BCL2, BCL2A1, BDNF, BEND6, BEX1, BEX3, BGN, BHLHE22, BLMH, BLNK, BMAL2, BMP2, BORCS8-MEF2B, BRCA1, BRMS1L, BST1, BST2, BTAF1, BTG1, BTN2A2, BUD31, C11orf21, C1QA, C1QC, C1QTNF6, C1orf116, C1orf198, C22orf15, CA12, CA2, CACHD1, CACNA1C, CACNA1H, CACNG2, CACNG5, CACYBP, CAD, CALCR, CALCRL, CALM2, CALM3, CAMKK2, CAMTA1, CANX, CAPZA2, CASP7, CASP9, CBL, CBLC, CBS, CBX3, CCDC85B, CCL19, CCL2, CCL20, CCL22, CCL3, CCNA1, CCNA2, CCNB1, CCNB1IP1, CCNB3, CCND2, CCNE2, CCR10, CD14, CD38, CD3D, CD8A, CD9, CD93, CD99, CDC26, CDC37L1, CDC40, CDC42, CDC42EP3, CDCA3, CDCA5, CDCA7, CDCP1, CDH3, CDH6, CDHR1, CDIP1, CDK1, CDK6, CDKN1A, CDKN1B, CDR2, CEACAM6, CELF3, CENPH, CEP164, CEP290, CEP41, CEP55, CEP68, CFAP69, CFP, CGA, CGB7, CHST8, CIART, CIP2A, CIRSR, CKAP2, CKS1B, CLCN5, CLDN11, CLDN12, CLDN3, CLDN6, CLDN9, CLEC1B, CLEC5A, CLIC2, CLIC4, CLNK, CLU, CNOT9, COL16A1, COL1A1, COL3A1, COL4A1, COL4A4, COL4A6, COL6A2, COLEC12, COPS5, COQ7, COX6B1, COX8A, CPB2, CPEB3, CPLX1, CPSF1, CRAT, CREB3L1, CREBL2, CRISP2, CRISP3, CRTAP, CSF3, CSRP1, CSRP3, CSTF3, CSTL1, CTNNA3, CTNNAL1, CTR9, CTSC, CTSS, CTSW, CUX2, CXADR, CXCL1, CXCL10, CXCL3, CXCL5, CXCL8, CXCR2, CXCR6, CYB561D2, CYBRD1, CYCS, CYLC1, CYP27B1, CYP3A7, CYP8B1, CYRIB, CYSTM1, CYTH3, DAB2IP, DAP3, DARS1, DBP, DCLK1, DCLK2, DCP2, DCTPP1, DDIT3, DDIT4, DDO, DDOST, DDX19B, DDX3X, DDX46, DEDD, DEK, DENND2B, DENND5A, DENND5B, DENR, DEPP1, DGAT1, DHFR, DHRS2, DHRS7, DIO2, DKK4, DLAT, DLG1, DLG5, DLGAP4, DLX1, DNAJC10, DNAJC2, DNAJC6, DNASE1L1, DNASE2, DNTTIP2, DOCK1, DOT1L, DPM1, DPYD, DPYSL2, DPYSL3, DR1, DRC4, DSCAML1, DSCC1, DTL, DTYMK, DUSP10, DUSP11, DUSP14, DUSP4, DUSP6, DUT, DVL1, DYNAP, DYRK3, E2F2, E2F4, E2F5, EDN2, EEF1A1, EEF1A2, EEF2, EFHD1, EGFR, EGR1, EIF2AK2, EIF2B3, EIF2S2, EIF4A1, EIF4EBP1, EIF4H, EIF5, ELF3, ELL2, ELMOD3, ELOVL4, EMG1, EMP2, ENDOU, EPB41L2, EPB41L4A, EPB42, EPHA10, EPHA4, EPHX1, EPHX2, ERBB2, ERCC5, ERMP1, ERO1A, ERP29, ESR1, ETS2, ETV5, EXOC5, EXOSC1, EXTL3, EZH2, F13A1, FABP4, FABP5, FADS1, FADS2, FAF2, FAHD2A, FAM162A, FAM171B, FAM217A, FAM89B, FASN, FAU, FBXO15, FBXO27, FBXW8, FCAMR, FCGBP, FCGRT, FEM1B, FEM1C, FERMT1, FGD3, FGD4, FGF18, FGFR1, FHL1, FKBP3, FMN2, FMO1, FMO5, FN1, FOXD3, FOXE1, FRAT2, FREM3, FRMD4A, FSCN1, FTL, FUBP1, FUS, FXN, FXYD1, FXYD3, FXYD5, FYB1, FZD3, G0S2, G3BP1, GAD1, GADD45A, GAPT, GATA3, GCH1, GCSH, GDF3, GDI2, GID4, GIMAP6, GINS1, GINS2, GIPC3, GKN1, GLIPR2, GLRA1, GLUL, GNE, GNG11, GNG5, GNGT1, GOLT1B, GON4L, GOT2, GP1BA, GPAT2, GPD2, GPR17, GPR18, GPR4, GPS2, GPX3, GRAMD1A, GRB2, GREM2, GRHPR, GRIA4, GRID1, GRIK3, GSN, GSTA4, GSTK1, GSTO1, GTF2IRD1, GTF3C2, H2AC14, H2AC4, H2AJ, H2AZ2, H3-3B, H3C4, H4C1, H4C3, H4C6, H4C8, HACD1, HAGH, HAP1, HASPIN, HAUS6, HCFC1, HCLS1, HDAC11, HDAC2, HDAC6, HDGF, HERC5, HEY1, HFE, HIF1A, HIVEP2, HLA-DMB, HLA-DQA1, HLA-DQB1, HLA-F, HMBS, HMG20A, HMGA1, HMGB3, HMGCS1, HMGXB4, HMMR, HNRNPA1, HNRNPH1, HNRNPU, HOMER1, HOOK1, HOPX, HOXA1, HOXB6, HOXC4, HOXD1, HPGD, HPX, HS2ST1, HS3ST2, HSPA4, HSPA5, HSPA6, HSPB8, HSPD1, HUWE1, IARS1, IBSP, ID1, ID2, ID4, IDUA, IFI16, IFI35, IFI6, IFIT5, IFNGR2, IFT27, IGF1, IGFBP3, IGFBP4, IGIP, IGL, IGSF10, IHH, IKBKB, IKZF1, IL10RB, IL13, IL1R2, IL1RN, IL21R, IL36A, IL5, IL6ST, IL7, IL7R, IL9, INCENP, INHBB, INHBC, INS, IQGAP1, IQSEC3, IRF2BP2, IRF3, IRF5, IRF8, IRS1, IRS2, IRX1, ISCU, ISG15, ITGA10, ITGA6, ITGB1, ITGB6, ITPR3, JADE2, JAG2, JARID2, JUN, JUNB, KBTBD8, KCNH2, KCNK16, KCNK9, KCNS2, KCTD2, KCTD3, KDM1A, KDM4B, KDM5A, KIF20A, KIF22, KIF3B, KIR3DL1, KLC1, KLF10, KLF2, KLF3, KLF7, KLHL41, KLK10, KLK7, KLRC3, KMT5C, KNSTRN, KPNB1, KPTN, KRT14, KRT17, KRT18, KRT19, KRT2, KRT8, KY, KYAT1, KYNU, L1CAM, LAMA3, LAMB1, LAMC3, LAMP1, LAMP2, LAMP5, LASP1, LBR, LCAT, LDB1, LDB2, LDLRAD3, LEPROTL1, LGALS1, LGALS7, LHFPL2, LILRB4, LIMCH1, LIMS2, LIPG, LMNA, LMO7, LNPEP, LPAR3, LPAR6, LPL, LRP1, LRRC40, LRRC8C, LSM2, LTB4R, LTBP2, LTF, LY9, LYPD1, LYPD4, LYST, LZTR1, MACROD2, MAGED1, MAGED2, MAGI2, MAGT1, MAN1A1, MAN1A2, MANBA, MANF, MAP2K2, MAP2K3, MAP2K4, MAP3K1, MAP3K12, MAP3K7, MAP7, MAP7D2, MAPK1, MAPK14, MAPK3, MAPK8IP1, MAPK9, MAPRE2, MARCKS, MASTL, MBOAT7, MC5R, MCM10, MCM3, MCM4, MCM6, MCTP1, MCUB, MED13, MED6, MEF2C, MELK, MET, METRN, METRNL, MGAT2, MGP, MIA3, MICAL2, MIER2, MINDY1, MLLT10, MMD, MMP11, MMP13, MMP27, MNAT1, MNS1, MOB3A, MOBP, MORF4L1, MOS, MPO, MPPED2, MR1, MRFAP1L1, MRPL15, MRPL19, MRPL20, MRPL33, MSI2, MSRB1, MSX2, MT1E, MT1F, MTARC1, MTDH, MTF2, MTHFS, MUTYH, MVD, MXI1, MYBL1, MYC, MYCL, MYCN, MYH9, MYO5C, MYO6, MYOD1, MYOG, MYORG, NAA38, NARS1, NAT16, NCAPD2, NCAPH, NCBP2, NDRG1, NDUFA1, NDUFA2, NDUFAF6, NDUFB8, NDUFS2, NECTIN2, NELL1, NEMP1, NEO1, NEU1, NEUROG1, NFATC1, NFE2L3, NFIB, NFYC, NGFR, NHERF1, NID1, NISCH, NKG7, NKIRAS1, NKX2-4, NMT1, NOC3L, NOD2, NPHP3, NPPB, NPRL2, NR0B1, NRCAM, NREP, NRIP1, NRIP3, NRP1, NTN4, NTRK3, NUAK2, NUMA1, NUP54, NUSAP1, NXT2, ODAM, OLA1, OPCML, OPTC, OR13C4, OR4K14, OR5B3, OR8K5, OSBPL6, OSMR, OSR2, OTUD6B, OVOL1, P2RX5, P4HB, PAFAH1B1, PAFAH1B3, PAGE1, PANK2, PAPSS1, PARG, PARP14, PAWR, PBDC1, PBK, PCK2, PCOLCE, PCSK6, PDCL, PDE3B, PDE7B, PDE8A, PDGFC, PDGFRA, PDIA4, PDIK1L, PDLIM7, PDP1, PEG10, PELI3, PEX11A, PGBD3, PGBD5, PGF, PGK1, PGM2L1, PHF20, PHF3, PHF8, PHIP, PHLDA1, PHYH, PIGR, PIK3CA, PIK3R2, PKM, PLA2G5, PLA2G7, PLAAT3, PLAGL1, PLAT, PLCB2, PLCL1, PLEKHF1, PLEKHO1, PLET1, PLG, PLK2, PLN, PLOD2, PLPP2, PLSCR3, PMEPA1, PML, PMP22, PMS1, PNLIPRP1, POLD4, POLR1C, POLR2D, POLR3D, POSTN, PPFIA4, PPIE, PPIG, PPP1R14B, PPP1R1A, PPP1R21, PPP2CA, PPP2CB, PPP2R5E, PRDM12, PRDX1, PRDX4, PRDX6, PRIM1, PRIM2, PRKACA, PRKACB, PRKAG1, PRKAR1A, PRKCE, PRKCQ, PRKDC, PRPF6, PRPS1, PRR3, PRSS23, PSG1, PSMA3, PSMB10, PSMB4, PSMD12, PSMD3, PSMD5, PSME1, PSME3, PSMF1, PSMG1, PSPH, PTGFR, PTGS2, PTH2R, PTHLH, PTPN6, PTPRF, PTPRG, PTPRN2, PTPRO, PTTG1, PUM2, PWP1, PYCARD, QPRT, QSOX2, RAB11A, RAB11B, RAB26, RABGAP1, RAD21, RAD9A, RAG2, RAI2, RALGDS, RAN, RANBP10, RARA, RASGRF1, RASGRP1, RBBP6, RBM25, RBM48, RBMS1, RBMS3, RCC1, RCC1L, RDX, RECK, REL, RELB, REPS2, RFC4, RFT1, RFX1, RGS13, RGS14, RGS4, RHOC, RILP, RIOK3, RIPK2, RMND5A, RNF111, RNF130, RNF220, RNF31, RNF8, ROGDI, RPAP3, RPH3AL, RPIA, RPL10, RPL18, RPL22, RPL23, RPL26L1, RPL38, RPL7A, RPLP0, RPLP2, RPN2, RPS14, RPS27, RPS29, RPS6KA2, RPS9, RRM2, RSAD2, RTN4R, RUNX2, RUNX3, RUVBL1, RXRG, S100A11, S100A13, S100A6, S1PR1, SARDH, SARNP, SCARA5, SCARB1, SCFD2, SCGB1D2, SCML1, SCRG1, SDC1, SDC2, SEC24B, SEC61G, SEH1L, SELENOI, SELL, SEMA3A, SEMA3B, SEMA3C, SEMA4F, SERPINE1, SERPINF1, SERPINH1, SERTAD1, SF3B1, SFN, SFPQ, SFXN1, SFXN3, SGK1, SH3GL3, SH3GLB1, SHISA5, SHROOM3, SIDT2, SLA, SLC11A1, SLC12A2, SLC12A4, SLC15A1, SLC16A6, SLC22A3, SLC24A3, SLC25A33, SLC26A4, SLC27A1, SLC2A1, SLC30A1, SLC33A1, SLC35A2, SLC35A4, SLC39A14, SLC67A1, SLC6A11, SLC6A3, SLC7A1, SLC7A5, SLC9A9, SLC9D1, SLF1, SLITRK6, SLK, SMAD9, SMAGP, SMARCA5, SMO, SNAPIN, SNRNP40, SNRNP48, SNRPD1, SNU13, SNX20, SNX25, SNX9, SOCS2, SOD2, SON, SORD, SOWAHB, SOX11, SOX13, SP110, SP5, SPA17, SPIC, SPN, SPOP, SPTBN1, SPTBN2, SQLE, SRC, SRD5A1, SRGN, SRSF1, SRSF2, SRSF3, SRSF7, SRXN1, SS18L2, SSX1, ST3GAL1, STARD13, STAT1, STAT6, STEAP4, STK17B, STK26, STOM, STRBP, STX16, SUCLA2, SUPT5H, SVIL, SYNCRIP, SYNGR3, SYT17, TAC1, TACC2, TAF4, TAF6L, TAL2, TBKBP1, TBL1X, TCEA1, TCEAL1, TCF12, TCP11, TECPR2, TENM4, TEX264, TFAP2A, TFDP1, TFDP2, TFF3, TGFB1, TGFB2, TGFB3, TGFBI, TGM2, THBS1, THBS4, THRA, TICAM1, TIGAR, TIMELESS, TIMM17A, TIMP2, TIMP4, TJP2, TLK1, TLR2, TM4SF1, TM4SF18, TM6SF1, TMEM134, TMEM158, TMEM176B, TMEM245, TMEM278, TMEM45A, TMEM59, TMPO, TMPPE, TMPRSS11D, TMTC4, TNF, TNFAIP2, TNFRSF11B, TNFRSF14, TNFRSF17, TNFRSF19, TNFRSF9, TNFSF10, TNIK, TNNI2, TNPO1, TOP1, TOP2A, TOP2B, TOX, TPD52, TRA2A, TRAF6, TRH, TRIB2, TRIB3, TRIM2, TRIM21, TRIM33, TRIM44, TRIP13, TRIP6, TROAP, TSC1, TSC22D1, TSC22D3, TSLP, TSPAN1, TSPAN5, TSPAN8, TST, TTLL5, TUBA1C, TUBB3, TUBB4B, TUBG1, TUT4, TXK, TYMS, UBA52, UBASH3A, UBE2E3, UBE2M, UBE2W, UBR5, UBTF, ULK1, UPP1, UQCRC1, UQCRH, URM1, USH1G, USP10, USP2, USP30, USP53, USP6NL, UTRN, UTS2R, VAMP1, VAMP4, VAMP5, VARS1, VCAM1, VCL, VEGFA, VGLL3, VLDLR, VPS13B, VSIG10, VSNL1, VTCN1, VWF, WDR33, WDR44, WDR48, WDR54, WFDC6, WIPI1, WNT10B, WNT2B, WNT5A, WWP2, XCL1, XPO1, XPOT, YIPF5, YWHAZ, ZBP1, ZBTB43, ZBTB5, ZCCHC10, ZCCHC17, ZFP36L1, ZFP36L2, ZFYVE16, ZMAT3, ZMIZ1, ZNF124, ZNF135, ZNF143, ZNF185, ZNF236, ZNF277, ZNF302, ZNF436, ZNF532, ZNF550, ZNF581, ZNF814, ZNRF3

Column: ADVS-8-2101458-s006.xlsx-S_Table_8_1_TCGA-Unnamed_90
Caption: Supporting Table 8.1  Click here for additional data file
Genes (1272): AADAT, AAGAB, AARS1, AASDHPPT, AASS, ABCA12, ABCC6, ABCD1, ABCD3, ABCG1, ABHD2, ABRAXAS2, ACAD8, ACADM, ACAT1, ACBD6, ACD, ACE, ACKR3, ACSL3, ACTA2, ACTL6B, ACTN2, ACTR3B, ACY1, ADA, ADAM12, ADAM19, ADAM8, ADAMDEC1, ADAMTS1, ADAMTS2, ADAMTS9, ADCK2, ADCY2, ADCY4, ADCY8, ADD3, ADGRG6, ADGRL4, ADIRF, ADM, ADM2, AEBP1, AEN, AFP, AGO1, AGPAT5, AGT, AGTR1, AHDC1, AIG1, AIMP1, AKAP9, AKT1, ALAD, ALDH3B1, ALKBH7, ALOX15B, ALPL, AMD1, AMH, ANGPT2, ANGPTL2, ANGPTL3, ANK2, ANKRD29, ANKRD40, ANOS1, ANP32E, ANPEP, ANXA2, ANXA8L1, AP2S1, AP4M1, APLP2, APOF, AQP3, AQR, AR, ARF3, ARFGAP1, ARHGAP1, ARHGAP20, ARHGAP27, ARHGDIB, ARHGEF4, ARID2, ARL11, ARL14, ARL4C, ARPC1B, ARPP21, ARRDC4, ARSB, ARTN, ASB3, ASCC3, ASL, ASPA, ATF6, ATP1A1, ATP1B1, ATP1B2, ATP1B3, ATP5F1C, ATP5PF, ATP6AP2, AURKB, B3GALT1, B4GALT6, BACE2, BAD, BAP1, BARX2, BAX, BAZ1B, BCAR3, BCL11A, BCL11B, BCL3, BCL7B, BCLAF1, BCOR, BEND7, BLTP3A, BMI1, BMP2, BMP7, BMPR1B, BMX, BOP1, BRAT1, BTBD3, BTBD8, BTG2, BTK, BTN3A2, BUB1, BUB1B, C1D, C1QTNF5, C1orf21, C2orf80, C3, C3AR1, C6orf62, CA1, CACNA2D3, CACNG4, CACYBP, CALCOCO2, CALM3, CALML5, CALML6, CAMK4, CAPG, CAPZA2, CASP2, CAST, CAV1, CAV2, CAVIN1, CAVIN2, CBR4, CBX6, CC2D1A, CCDC92, CCN5, CCNA1, CCNB2, CCND2, CCNE2, CCNH, CCPG1, CCR7, CCT6A, CD19, CD200, CD274, CD28, CD3D, CD3G, CD52, CD55, CDC20, CDC20B, CDC6, CDC7, CDCA8, CDH11, CDH6, CDH8, CDK1, CDK17, CDK2, CDK5R1, CDK6, CDK8, CDKL4, CDKN1B, CDKN1C, CDT1, CEACAM1, CENPA, CENPB, CENPE, CENPF, CENPI, CENPQ, CENPU, CEP135, CEP55, CEP57, CEP68, CEP85, CERS6, CGA, CHEK1, CHMP5, CHMP7, CHUK, CIITA, CISD3, CITED1, CKAP4, CKS2, CLCN6, CLEC11A, CLEC2B, CLK1, CLU, CMPK1, CMTM7, CNKSR1, CNN2, CNOT4, CNTN2, CNTN6, CNTNAP4, COL11A2, COL18A1, COL27A1, COL6A2, COL6A3, COMMD9, CORO1A, CPA3, CPA4, CPB1, CPN1, CPVL, CR2, CRB3, CREBBP, CREM, CRIM1, CRK, CSAD, CSF2, CSH1, CSNK1D, CSNK1G2, CSTF2, CTDSPL, CTNNB1, CTSA, CTSB, CUTA, CX3CL1, CXCL1, CXCL10, CXCL2, CXCL5, CXCR3, CYBB, CYFIP2, CYP1B1, CYP2A13, CYP4V2, CYP51A1, CYTH2, DAB2IP, DAG1, DCAF7, DCBLD2, DCC, DCK, DCLK1, DCLRE1A, DCLRE1B, DCTD, DCUN1D1, DDR1, DDX23, DEFA6, DEGS1, DENND2A, DEPDC1, DERL1, DFFB, DGKZ, DGLUCY, DHRS3, DHX16, DHX8, DIAPH1, DKK1, DLD, DLG5, DLL1, DMD, DMP1, DNAH8, DNAJB14, DNAJB2, DNAJB4, DNAJC12, DNAL1, DNM1, DNMT1, DOK1, DOK4, DPP8, DPYSL3, DSC2, DSC3, DTNA, DUSP16, DUSP2, DUSP8, DYNLL1, DYRK1A, DYRK4, DZIP3, EBF1, EBNA1BP2, ECE2, ECHDC3, ECHS1, ECI2, EDDM3A, EDIL3, EEA1, EEF1D, EGLN3, EHD1, EIF1AX, EIF2AK3, EIF2B1, EIF2B3, EIF2B5, EIF3A, EIF4A1, EIF4A2, EIF5B, ELMO1, ELOC, ELOVL6, EML4, EMP2, EMP3, EN1, ENAH, ENC1, ENDOD1, ENG, ENO1, ENPEP, ENPP2, ENTPD3, ENTREP3, EPB42, EPDR1, EPHA3, EPM2A, ERRFI1, ESM1, ETFB, ETNK1, ETV7, EXOSC7, EXOSC9, EXT1, F11R, F13B, F2R, F2RL1, F5, FADD, FAH, FAM20A, FAM3C, FANCG, FAP, FAS, FASN, FBN1, FBN2, FBP2, FBXO21, FBXW11, FCGBP, FCGR1A, FCHSD2, FERMT2, FGF12, FGF13, FGL2, FHL1, FJX1, FLAD1, FLNC, FLVCR2, FMO4, FMR1, FOS, FOXJ1, FOXO4, FOXO6, FPR1, FRAT2, FSCN1, FSHB, FSTL1, FSTL4, FUCA2, FXYD1, FXYD5, FXYD6, FYB1, FZD5, GAB2, GABRE, GAD2, GALNT10, GANAB, GAS1, GATA2, GATA3, GATA6, GATAD1, GATM, GBE1, GBP4, GDPD3, GFER, GGH, GGT5, GHSR, GJA1, GLG1, GLOD4, GNA13, GNAI2, GNAS, GNG7, GNGT2, GNL3, GOT1, GP1BB, GP6, GPAA1, GPATCH3, GPC1, GPC4, GPI, GPLD1, GPR135, GPR156, GPR183, GPR6, GPR68, GPR87, GPR88, GPRASP3, GPX1, GPX7, GPX8, GRHL2, GRID2, GRIK4, GRPEL1, GRSF1, GSAP, GSDME, GSN, GSPT1, GSTM1, GSTO1, GTF3A, GTPBP8, H1-0, H1-10, H2AC18, H2AC25, H2AC6, H2AX, H2AZ2, H2BC11, H2BC5, H4C12, H4C2, H4C3, H4C8, HABP4, HAS3, HAT1, HBE1, HDAC2, HDGF, HEG1, HELZ, HES6, HLA-A, HLA-F, HLA-G, HMGB2, HMGCS1, HMGN2, HNRNPH1, HOXA13, HOXA6, HOXB5, HPN, HRAS, HSD3B7, HSPA5, HSPE1, HTR3A, HUWE1, HYCC1, ID1, ID4, IFI16, IFI44L, IFIT1, IFIT2, IFITM1, IGF1, IGF2R, IGFBP2, IGFBP3, IGLL1, IKBKG, IL10, IL12RB2, IL13RA1, IL2RB, IL32, IL4R, IL6, ILDR1, INAVA, ING3, INPP5D, INSR, INTS6L, IQGAP1, IRAG2, IRAK1, IREB2, IRF3, IRF6, IRF7, ISG20, ISLR2, ITGA3, ITGA6, ITGA8, ITGAV, ITGB4, ITGBL1, ITK, ITM2A, ITM2C, IVD, JAKMIP2, JAM3, JMJD6, JUNB, JUND, KALRN, KANK1, KCNAB1, KCNC4, KCNMA1, KCNS3, KDM4C, KDM5C, KDM6B, KHSRP, KIAA0040, KIF11, KIF13A, KIF18A, KIF2C, KIR2DL5A, KIR3DL2, KLF4, KLF9, KLHDC2, KLHL9, KLRC2, KMT2E, KRT13, KRT24, KRT27, KRTAP4-2, LAG3, LAMA1, LAMB1, LAMB3, LAMP2, LAMP3, LBR, LCAT, LDHB, LDLR, LGALS3, LGR4, LGR5, LGR6, LILRA5, LILRB2, LIMA1, LIPC, LMNA, LMOD2, LOC728392, LOXL1, LOXL2, LPAR1, LPAR4, LPAR6, LRIF1, LRIG1, LRP1B, LRP4, LRP8, LRRC32, LRRD1, LTBP2, M6PR, MAL, MALSU1, MAN2A1, MAN2B2, MAP2, MAP2K1, MAP2K4, MAP2K5, MAP2K6, MAP3K14, MAP3K2, MAP3K7, MAPK1, MAPK11, MAPK13, MAPK14, MAPK3, MAPRE1, MCM2, MCM3, MCM5, MCM6, MCTP2, MDH1, MDK, MECOM, MED30, MEIS1, MEOX2, MET, METRNL, MFN2, MFNG, MGST1, MINDY3, MKNK2, MLANA, MLST8, MMD2, MOCS2, MOSMO, MPC2, MPO, MPPED2, MRPL19, MRPL3, MRPL32, MRPL34, MRPL52, MRPS18B, MSH2, MSMO1, MSR1, MT1E, MT1HL1, MTF2, MTHFD2, MTX2, MUC1, MXD4, MYC, MYCL, MYCT1, MYH10, MYH9, MYL11, MYL9, MYLIP, MYOM2, MYSM1, N4BP2L2, NACC2, NAMPT, NASP, NAV2, NBL1, NCAN, NCAPH, NCK1, NDRG1, NDUFAF8, NDUFB7, NDUFC1, NDUFS3, NECTIN1, NEIL3, NEO1, NES, NEURL2, NEUROG3, NFASC, NFAT5, NFE2L2, NFIL3, NFKB2, NFYB, NGFR, NKAIN3, NKG7, NKX6-1, NME1, NME3, NME4, NME6, NOCT, NOL11, NOLC1, NOPCHAP1, NOTCH3, NPC1, NPY, NR1D2, NR2C2AP, NRBP1, NREP, NSL1, NT5C2, NT5DC2, NUDT1, NUF2, NUP210, NUP35, NUP58, NXPE2, OAS1, OBI1, OCLN, ODAM, ODAPH, OOEP, OR13C3, OR4L1, OR5T2, ORAI2, OSMR, OTUD4, OTUD7A, P2RY11, P4HB, PA2G4, PABPN1, PADI3, PALM2AKAP2, PANK2, PAPOLA, PARP10, PAWR, PAX1, PCBP2, PCDHB11, PCID2, PCK2, PCLAF, PCOLCE, PCSK1, PDCD1, PDCD6, PDE8A, PDE9A, PDGFC, PDHX, PDK1, PDLIM3, PDLIM7, PEA15, PECAM1, PEG3, PELI1, PENK, PER1, PEX1, PEX39, PFDN1, PGD, PGM3, PHC1, PHGDH, PHIP, PHKG1, PHTF2, PIK3CB, PIK3CG, PIK3R2, PIM1, PIM2, PKMYT1, PLA1A, PLA2G12B, PLA2G4A, PLA2G4C, PLAAT1, PLAT, PLCB2, PLCB3, PLCD1, PLCH2, PLD1, PLEKHF1, PLEKHH2, PMEPA1, PMP22, PMS1, PNMA8A, PNO1, PNP, PNPLA2, PNPLA4, PNPLA5, PNRC1, POLA2, POLE, POLE4, POLQ, POLR1C, POLR2A, POLR2E, POLR2F, POLRMT, PPP2CB, PPP2R1B, PPP2R2A, PPRC1, PRCC, PRG2, PRIM2, PRKACB, PRKAR1B, PRKCD, PRKCG, PRKDC, PRLR, PRNP, PROX1, PRPF40A, PRR32, PRRX1, PRSS35, PSEN2, PSMA2, PSMA7, PSMA8, PSMB4, PSMB5, PSMC1, PSMD12, PSMD13, PSMD4, PSMD6, PSMD7, PSMD8, PSME1, PSME2, PTEN, PTGDR, PTGES2, PTGES3, PTGR1, PTK2, PTOV1, PTPN2, PTPN6, PTPRCAP, PTPRK, PTPRO, PTTG1, PTTG2, PWWP3B, PXDN, PYGL, PYROXD1, PYY, QKI, RAB1A, RAB27A, RAB27B, RAB2A, RAB2B, RAB4B, RAB5A, RAB5IF, RAB7A, RACGAP1, RACK1, RAD17, RAD23B, RAD51AP1, RAD54L, RAF1, RALA, RALGAPB, RAMP1, RANBP6, RASA1, RASGRF2, RASGRP2, RASSF10, RASSF3, RBBP7, RBBP8, RBM4, RCC1, RCOR1, RDX, RECK, RELA, RER1, REXO2, RFC4, RFC5, RFX6, RGS1, RGS10, RGS11, RGS16, RGS8, RHOA, RHOB, RHOU, RMND5A, RNASE4, RNF128, RNF19A, RNF34, RPH3AL, RPL18A, RPL23, RPL23A, RPL3, RPL39, RPLP1, RPLP2, RPRD1B, RPS10, RPS19, RPS2, RPS25, RPS6KA2, RPS6KA3, RPS6KA5, RPS8, RPSA, RRM2, RRM2B, RTCA, RTKN, RXFP2, S100A10, S100A3, S100A4, SAA1, SACK1D, SACK1G, SAMD9L, SAP18, SAP30BP, SASH1, SCAMP2, SCAMP3, SCD, SCO2, SCP2, SDAD1, SDC1, SDC4, SDK1, SDS, SEC14L1, SEL1L3, SELENOW, SEMA7A, SEMG1, SERP1, SERPINC1, SERPINE1, SERPINH1, SET, SETBP1, SETDB1, SEZ6L, SFPQ, SFRP5, SGCB, SH2D3C, SH3BP2, SH3KBP1, SH3YL1, SHMT2, SHOX2, SIK3, SIPA1L1, SLA, SLC10A7, SLC12A2, SLC12A3, SLC13A4, SLC15A2, SLC16A2, SLC16A5, SLC16A6, SLC17A9, SLC1A4, SLC20A2, SLC25A13, SLC25A16, SLC26A3, SLC26A6, SLC27A1, SLC27A6, SLC29A3, SLC2A1, SLC2A2, SLC30A2, SLC35E2B, SLC39A4, SLC3A2, SLC40A1, SLC43A2, SLC4A10, SLC60A1, SLC6A8, SLC7A4, SLC7A7, SLC7A8, SLCO3A1, SMAD4, SMAD6, SMC2, SMN1, SMS, SNAP25, SNRPC, SNTB2, SNUPN, SNX2, SNX24, SOCS3, SOCS6, SOX17, SP1, SP4, SPAG1, SPAG5, SPARC, SPATA7, SPP1, SPRY4, SPSB1, SPTBN2, SRC, SRD5A1, SREBF2, SRR, SRSF1, SRSF5, SSRP1, SSX2IP, SSX3, ST3GAL1, ST3GAL4, ST6GALNAC2, ST6GALNAC4, STAG2, STAM, STAT1, STAT4, STING1, STK11, STK32B, STOM, STRN3, STX7, SUCNR1, SUPT7L, SYNGR2, SYNPO2, SYNPO2L, SYTL2, TAF1B, TAF4B, TAF6L, TBC1D4, TBL1X, TBL2, TBX4, TCF7L2, TEAD1, TEK, TFAP2C, TFF3, TFG, TFRC, TGFA, TGFB1I1, TGFB3, TGFBR2, TGIF1, TGIF2, THAP1, TIA1, TIMM50, TIPARP, TJP1, TJP2, TLE1, TLE5, TLE6, TLK2, TLL1, TLR7, TM9SF3, TMC8, TMCC3, TMED3, TMEM126A, TMEM158, TMEM168, TMEM183A, TMEM33, TMEM38B, TMEM63A, TMSB4X, TNFAIP3, TNFAIP8, TNFRSF10B, TNNT1, TNPO3, TNS4, TOB2, TOM1, TOMM20, TOP2A, TOPORS, TOR1AIP1, TP53INP1, TP63, TPK1, TPPP3, TRA2A, TRAF2, TRAF3IP2, TRANK1, TRAP1, TRIM2, TRIM22, TRIM55, TRIP13, TRMT5, TSC2, TSLIG3A, TSPAN13, TSPAN4, TTC17, TTC24, TTC5, TTL, TTPA, TUBA4A, TUBGCP2, TXNIP, UAP1, UBA6, UBE2A, UBE2N, UBE2T, UBE2V1, UBTD2, UBXN4, UCK2, UGDH, UGT1A9, UHMK1, UMPS, UQCRC2, USP13, USP19, USP6NL, UTP20, UTRN, VAMP5, VASP, VCL, VDAC3, VEGFA, VIPR1, VLDLR, VSIR, WDR35, WFDC2, WIF1, WIPI1, WNT3, WNT8B, WT1, WWP1, WWP2, XCR1, YARS1, YBX1, YJU2B, YKT6, YME1L1, YRDC, YWHAB, YWHAE, ZBTB4, ZC3H12C, ZCCHC2, ZDHHC23, ZDHHC9, ZFP36, ZFP36L2, ZFX, ZIC1, ZIC3, ZMYND8, ZNF107, ZNF140, ZNF213, ZNF217, ZNF37A, ZNF503, ZNF567, ZNF587, ZNF627, ZNF711, ZNF750, ZPBP2, ZSCAN22

Column: ADVS-8-2101458-s006.xlsx-S_Table_8_1_TCGA-Unnamed_91
Caption: Supporting Table 8.1  Click here for additional data file
Genes (1291): ABCB4, ABCD2, ABCD4, ABHD1, ABHD18, ACAA1, ACAA2, ACAP2, ACAT1, ACE, ACE2, ACKR3, ACP1, ACTN3, ACTN4, ACTR1A, ACVR1, ACVR1B, ADAMTS5, ADCY1, ADCY3, ADCYAP1, ADGRG5, ADH5, AFF1, AGL, AGO4, AHCTF1, AHDC1, AHR, AKAP10, AKAP11, AKAP12, AKAP8, AKAP9, AKR1C3, ALAS1, ALAS2, ALDH4A1, ALDH6A1, ALDOA, ALOX5AP, ALPK3, AMBRA1, AMD1, ANAPC11, ANK1, ANKRD18A, ANKRD30A, ANKRD46, ANXA2, ANXA9, AOPEP, AP1M2, AP1S2, APBB2, APC, APC2, APEX1, API5, APLNR, APOM, APOO, APP, APRT, AQP11, AR, ARAP1, AREG, ARGLU1, ARHGAP21, ARHGEF1, ARHGEF6, ARHGEF7, ARID5B, ARL4A, ARL4D, ARRDC4, ARSA, ARSJ, ARSL, ASAP2, ASNS, ASPH, ASPHD1, ATCAY, ATF1, ATIC, ATM, ATP1A3, ATP1B1, ATP1B3, ATP2B1, ATP5MC1, ATP5PO, ATRAID, AUP1, AVP, B2M, B3GNT7, B4GALT4, B4GALT5, BAD, BAG1, BANF1, BAZ2B, BCAR1, BCOR, BCR, BEX3, BHLHE22, BICD2, BIRC2, BLCAP, BMAL1, BMP4, BMP5, BMP7, BPNT2, BRCA1, BRD10, BRD8, BSG, BTBD3, BTD, BTG3, BUB3, C14orf132, C1QB, C1orf115, C1orf21, C1orf56, C3orf52, C5orf34, C6orf118, CA4, CAB39L, CACNA2D3, CACNB3, CACYBP, CAMK4, CANX, CAPN1, CAPN3, CAPZB, CASP12, CASP8, CAV2, CC2D2A, CCDC3, CCDC86, CCK, CCL19, CCL20, CCL4L2, CCL5, CCN2, CCN4, CCNB1, CCNB1IP1, CCNDBP1, CCNE1, CCNE2, CCNF, CCNI, CCNL1, CCPG1, CCR1, CCR10, CCR2, CCR9, CD1B, CD200, CD244, CD2BP2, CD44, CD46, CD52, CD70, CD82, CD83, CD8B, CDC20, CDC25B, CDC27, CDC37, CDC42EP3, CDC42SE1, CDC5L, CDC7, CDCA7, CDH3, CDIP1, CDK1, CDK14, CDK2, CDKN1A, CDKN1C, CDKN2C, CDKN3, CDR2L, CDS1, CEACAM1, CEBPB, CELF2, CENPC, CEP57, CEP97, CES1, CHAC1, CHAF1B, CHEK1, CHEK2, CHMP4A, CHRAC1, CHRM4, CHRNE, CHST3, CIB2, CIDEC, CIRBP, CITED2, CKAP5, CKB, CLCN3, CLEC11A, CLN3, CLTB, CLU, CLVS1, COA1, COBL, COCH, COG6, COL12A1, COL15A1, COL1A1, COL4A6, COL8A2, COL9A3, COPS5, COPS9, COTL1, COX7B, COX8A, CPLX2, CPS1, CREB1, CRHBP, CRIM1, CRIP2, CRLS1, CROT, CRYZ, CSH2, CSK, CSNK1A1, CST6, CSTF1, CTDSP2, CTDSPL2, CTHRC1, CTNND2, CTSB, CTSD, CTSE, CTSF, CTSK, CUL1, CUL2, CXCL11, CXCL3, CXCL5, CXCL8, CXCR4, CYB5R2, CYCS, CYP1B1, CYP2E1, CYTH1, CYTH2, DAAM2, DAD1, DAPK2, DARS2, DCAF11, DCAF12L1, DCAF16, DCPS, DCT, DDAH2, DDB2, DDOST, DDR2, DDX39A, DDX46, DEPTOR, DES, DGAT1, DGAT2, DGUOK, DHRS2, DHRS7, DIO3, DKK3, DLAT, DLGAP5, DLX2, DMAC2, DMD, DNAJC10, DNAJC13, DNAJC2, DNM1, DOC2B, DOCK5, DPAGT1, DPH5, DPM3, DSCC1, DSP, DST, DTYMK, DUSP10, DUSP16, DUSP3, DUSP5, DUT, DYNC1I1, DYNC2H1, DYNC2I2, DYNC2LI1, DYNLL1, E2F6, E2F7, EBF1, ECHDC1, EDC4, EDDM3A, EEF1AKMT2, EFEMP2, EFNB2, EGFR, EGR3, EHBP1L1, EHD1, EI24, EIF2S1, EIF3B, EIF4A1, EIF4B, EIF4E, EIF4E2, ELF1, ELF3, ELL2, ELOA, ELOB, ELOC, ELP5, EMILIN1, EMILIN2, EML4, EMP1, ENO2, ENO3, ENTR1, EPHB2, EPHB6, EPN3, ERAP1, ERBIN, ERCC1, ERCC3, EREG, ERRFI1, ESPL1, ESRRA, ETS2, EVX1, EXO5, EXTL2, EXTL3, EZH2, EZR, F11R, FAAP20, FABP4, FADS1, FAIM2, FAM107A, FAM111B, FAM120AOS, FAM13A, FAM168B, FAM171A1, FAM193A, FAS, FAT2, FCER1A, FCER1G, FCGR2B, FCN1, FDX1, FETUB, FGF13, FGF19, FGF2, FGFBP1, FHL1, FLI1, FOXB1, FOXJ2, FOXN4, FOXO3, FPR2, FSTL3, FXN, FYN, FZD1, G0S2, G3BP1, GAA, GAB1, GABARAPL1, GABRG3, GADD45B, GADD45GIP1, GAPDH, GATAD2B, GBP7, GCHFR, GCK, GDAP1, GDI2, GDPD1, GEM, GEMIN4, GFI1, GFPT1, GGH, GGTA1, GJB3, GJB6, GLG1, GLO1, GLRA2, GM2A, GMFB, GMFG, GMIP, GMNN, GNAQ, GNG10, GNG2, GOLPH3, GOSR2, GOT2, GP1BB, GP5, GP9, GPALPP1, GPC2, GPC4, GPM6B, GPN3, GPX3, GRAP2, GRB7, GRIK5, GRIPAP1, GRK5, GSN, GSR, GSS, GSTM4, GSTO2, GSTT2, GTF2F1, GTF2F2, GTF3C2, GTF3C4, GUCY1A1, GUSB, H1-0, H2AC20, H2AC4, H2AC8, H2AJ, H2AZ1, H2BC21, H2BC5, H4C11, H4C2, H4C5, HAGH, HAS2, HAX1, HBD, HCN1, HDAC1, HDAC2, HEXIM1, HEY1, HGSNAT, HIPK2, HIPK3, HIRIP3, HIVEP1, HLA-DMA, HLA-DQB1, HLA-E, HMMR, HMX3, HNRNPC, HOXA10, HOXA5, HOXA9, HPCAL1, HPD, HPRT1, HPS3, HS3ST1, HSBP1, HSD17B11, HSD17B4, HSP90AB1, HSP90B1, HSPA4L, HSPD1, HTR7, IARS1, ICAM1, ICOSLG, IDE, IDH3G, IDS, IER2, IER3, IFI35, IFIH1, IFIT1, IFITM1, IFRD2, IFT38, IFT43, IGBP1, IGF1R, IGFALS, IGFBP5, IKBKB, IKBKE, IKBKG, IL10, IL10RB, IL11RA, IL12RB1, IL12RB2, IL17RB, IL1R2, IL1RAPL1, IL31RA, IL6ST, IL9R, ILF3, IMMT, IMPA1, INSIG2, INSL3, IPO7, IPO8, IRAG1, IREB2, IRF7, IRF9, IRS1, ISG15, ISG20L2, ITGA10, ITGA2, ITGA8, ITGAM, ITGB5, ITIH5, ITM2B, ITPKB, ITPR1, ITPR3, JAKMIP2, JARID2, JMJD6, JMJD8, JPT1, JUN, KAT2A, KAT2B, KAZALD1, KCNG2, KCNK4, KCNK5, KCNN4, KCNQ1, KCP, KHDRBS3, KIF20B, KIF2C, KIF3B, KIFC1, KITLG, KLF9, KLHL2, KLHL28, KLHL5, KMT2A, KMT2E, KRABD3, KRT12, KRT19, KRT5, KRT8, KRTAP8-1, LAMB1, LAMB3, LAMC2, LAMP1, LBP, LEO1, LEPR, LGALS3, LHFPL2, LILRA5, LIM2, LIPA, LIPH, LMF2, LMNA, LMO2, LMOD1, LONP1, LOXL1, LOXL2, LPCAT1, LPIN2, LPL, LRATD1, LRFN5, LRG1, LRIG1, LRIG3, LRP8, LRRC58, LRRC8A, LRRN1, LST1, LTK, LUM, LY6E, LYPD6B, MAGEB2, MAGED2, MAGOH, MALT1, MAN2A2, MAP2, MAP2K1, MAP2K2, MAP2K5, MAP2K6, MAP2K7, MAP3K8, MAP4, MAPK1, MAPK10, MAPK11, MAPK1IP1L, MAPK3, MAPK8IP2, MAPKAPK2, MAST2, MATN2, MBD6, MC1R, MCHR1, MCM2, MCM6, MDFI, ME1, MED1, MED16, MED26, MEF2C, MET, METTL9, MIB2, MICA, MIGA2, MIS12, MKLN1, MLEC, MLXIP, MME, MMP3, MMP9, MN1, MNAT1, MPST, MRC2, MRPS12, MRPS31, MS4A7, MSH2, MSH6, MSR1, MSRB1, MSX2, MT1X, MTCH2, MTMR2, MTREX, MX1, MXD4, MYB, MYC, MYH4, MYH7, MYL6B, MYO18A, MYO1F, MYRF, N4BP2L1, NAA30, NAA50, NAB2, NACC2, NAE1, NAGA, NASP, NCAPG, NCAPG2, NCKAP1L, NCR1, NDUFAF8, NDUFB7, NDUFS6, NDUFV1, NECTIN1, NEDD9, NEFM, NEK11, NEK4, NENF, NFATC1, NFATC2, NFATC3, NFE2L2, NFIB, NFKBIE, NFKBIZ, NHLH2, NID1, NINL, NIT1, NKAIN4, NMT1, NOLC1, NOS2, NOVA1, NPPB, NPTX1, NQO1, NR0B1, NR1D1, NR2C1, NR2F2, NR4A1, NR4A3, NREP, NSDHL, NSMCE2, NT5E, NTM, NTN1, NUCLEOLIN, NUDT15, NUF2, NUP133, NUP88, NUP98, NXF2, OGN, ONECUT2, OR2AE1, OR2B11, OR2T11, OR4K14, OR8H1, ORAI1, OSCP1, OTOP2, OVCH2, OXCT1, P2RX5, P4HA2, PABPC4, PABPN1, PANX2, PAPLN, PARP10, PARP3, PARP8, PAWR, PBK, PBX1, PC, PCDH18, PCGF2, PCID2, PCNA, PCSK1, PCSK2, PDE11A, PDE1B, PDYN, PDZD8, PEG10, PEG3, PEMT, PER3, PEX14, PFAS, PFKFB4, PGAM1, PGF, PGLYRP1, PHB2, PHF5A, PHKA1, PHKG2, PHOSPHO1, PI4KA, PICALM, PIF1, PIK3C2G, PIK3CA, PIK3CD, PILRB, PIR, PITX2, PLA2G12B, PLEC, PLEK2, PLP1, PLP2, PLSCR1, PLXNB2, PMAIP1, PML, PMM1, PNP, PODXL, POGLUT3, POLA1, POLD4, POLG, POLG2, POLR1D, POLR1G, POLR2B, POLR2F, POLR3A, POLR3K, POP4, POU3F1, PPAN, PPIB, PPIC, PPM1L, PPP1CC, PPP1R15A, PPP1R17, PPP1R3E, PPP2R1A, PPP2R5B, PPP3CC, PRC1, PRDX1, PRDX3, PRDX5, PRELP, PRICKLE2, PRKAR2A, PRKCI, PRKG1, PRMT2IP, PRMT5, PRNP, PRPF40A, PRPS1, PRSS23, PSAT1, PSIP1, PSMA2, PSMB6, PSMC2, PSMD5, PSMD8, PSME1, PSRC1, PTBP2, PTEN, PTGER4, PTGES, PTPN6, PTPRC, PTS, PUS1, PVALB, PVR, PXMP4, PXN, QKI, RAB13, RAB15, RAB31, RAB5C, RAB7A, RABL6, RAC2, RACGAP1, RAD23B, RAD51, RAMP1, RANBP1, RARRES1, RASAL2, RASGRF1, RASGRP2, RASSF2, RASSF5, RASSF8, RAVER1, RBMS3, RBPMS, RBX1, RCAN1, RCBTB1, RDH11, REEP5, REG1A, RELB, RENBP, RERG, RFC2, RFX4, RFXANK, RGS2, RGS9, RHAG, RHEB, RHOBTB1, RHOG, RND1, RND3, RNF5, RNPS1, RO60, ROR1, RPA1, RPF2, RPL11, RPL13A, RPL19, RPL24, RPL26L1, RPL41, RPL9, RPLP1, RPP30, RPS11, RPS2, RPS25, RPS27A, RPS3, RPS3A, RPS6KB2, RPS9, RRAGD, RRBP1, RRM1, RRS1, RTL8C, RUNX2, RXRG, S100A6, S100A9, S1PR3, SAAL1, SAMHD1, SCAF11, SCCPDH, SCD, SCG5, SCN2A, SCN2B, SCP2, SDHA, SEC22B, SEC61A2, SEC62, SEL1L3, SEMA4G, SEMA7A, SENP5, SENP8, SERBP1, SERGEF, SERPINA1, SERPINB8, SERPINH1, SESN1, SF3A3, SFRP4, SGK1, SGSM3, SH2B2, SH3BGRL3, SHC1, SHCBP1L, SIAH2, SIGLEC5, SIGLEC8, SIK2, SIPA1L1, SIX6, SLAMF7, SLC15A2, SLC16A1, SLC17A1, SLC1A3, SLC25A17, SLC25A51, SLC26A4, SLC26A7, SLC28A1, SLC29A4, SLC30A3, SLC38A1, SLC39A3, SLC39A8, SLC40A1, SLC43A3, SLC48A1, SLC4A3, SLC4A4, SLC4A8, SLC66A3, SLC6A5, SLC7A5, SLC7A7, SLC9A2, SLCO2A1, SLCO3A1, SLITRK5, SMAD5, SMARCA2, SMARCA4, SMARCD1, SMC1A, SMC4, SMCHD1, SMPD1, SMPX, SMTNL2, SMURF2, SNRNP25, SNTB1, SNTB2, SNURF, SNX30, SOCS1, SOX15, SOX6, SPACA3, SPARCL1, SPAST, SPEN, SPG21, SPHK1, SPHK2, SPINK2, SPINT2, SPR, SPRED1, SPRY1, SPSB1, SRC, SRPK1, SRSF2, SSH3, SSRP1, SSX2IP, SSX3, ST3GAL2, ST6GALNAC2, STAB1, STAR, STAT3, STEAP1, STIP1, STRADB, STXBP2, SUCLG2, SULT1A1, SULT1B1, SULT1E1, SUN2, SUSD3, SWAP70, SYNGR3, SYNPO, SYT11, TAB3, TAF1A, TAF1D, TAF5, TAP1, TARS2, TBC1D17, TBC1D31, TBCD, TBXA2R, TCAF1, TCF19, TCF20, TCF3, TCP1, TDRD12, TDRD3, TEAD2, TEAD4, TEKT4, TERF1, TFAP2A, TFDP1, TFIP11, TGFB1, TGFB1I1, TGFB2, TGM2, THBS1, THEMIS2, TIAM1, TIMP2, TINF2, TJP2, TJP3, TKFC, TKTL1, TLE4, TLL2, TLR1, TLR4, TM4SF1, TMC6, TMCO6, TMED10, TMEM100, TMEM106B, TMEM106C, TMEM109, TMEM145, TMEM181, TMEM183A, TMEM204, TMEM41A, TMPRSS2, TMSB15A, TMSB4X, TNFAIP1, TNFAIP3, TNFRSF13C, TNFSF11, TNFSF13, TNNI2, TNPO2, TOM1, TOP1, TOP1MT, TOPORS, TP53, TPD52L2, TPM1, TPM4, TPMT, TPP1, TPRG1, TRA2A, TRAF4, TRAPPC4, TRDN, TRIM2, TRIM21, TRIM45, TRIM7, TRIM8, TRIP11, TRPM6, TSC1, TSC22D3, TSFM, TSPAN31, TSPAN5, TSPAN8, TSPYL2, TTC3, TUBB1, TUBGCP3, TVP23B, TYMS, TYRP1, U2AF1, UAP1L1, UBA52, UBAP2L, UBE2C, UBE2J2, UBE2L3, UBE2T, UBE2W, UCK2, UFM1, UGDH, UHRF1, UNC13C, UQCRC1, UQCRC2, UQCRFS1, UQCRHL, USP1, USP11, USP14, USP20, USP48, UTS2R, VAMP2, VAMP5, VAMP8, VAV2, VAV3, VEGFB, VEGFC, VRK3, VTA1, VWA5A, VWF, WDR19, WDR45, WDR45B, WNT10A, WNT3A, WT1, WWOX, XBP1, XCL1, XPNPEP2, XPO4, XRN1, YBX3, YEATS2, YES1, YIF1A, YTHDF1, YWHAZ, ZBTB2, ZBTB3, ZBTB46, ZC3HAV1L, ZCCHC2, ZFAND5, ZFP90, ZFPM1, ZMYND10, ZMYND8, ZNF213, ZNF473, ZNF585A, ZNF629, ZNF644, ZNF667, ZNF703, ZNFX1
